Paper: PMC13506332 (part 2 of 4)
Source: Rummagene, which extracts columns of genes from supplementary tables. Genes are given as human symbols even where the study used another organism, and not in the table's order.

Column: 41590_2026_2596_MOESM7_ESM.xlsx-Supplementary_Table_4d-Unnamed_1
Genes (991): TPM4, MYL6, NEDD9, RPL7, DGKA, PBXIP1, RAP1GAP2, ABHD17A, RELB, PIM1, FHIT, XCL1, IQGAP1, UBE2F, IL6R, CTSD, FXYD5, IL18R1, RPS5, RPS23, PLAC8, TYMP, LGALS3, LCP1, CCL3, TIGIT, NINJ1, THEMIS2, IL2RB, S1PR1, MFHAS1, CCM2, PHTF2, RASSF1, TAPBP, TGFBR3, RPS7, ZNF292, PPP1CC, CFL1, SH2D2A, GLUL, PTPN7, IFIH1, RCAN3, RUNX3, SMAP2, NCOA3, ACTG1, BACH1, DPP4, TSPAN32, ISCU, IFI35, SRRT, CSF1, ATP13A3, CRADD, SRPK2, RPL22, SH3YL1, ITM2A, FBLN7, GNG5, MYO7A, RPS25, SP110, PASK, COTL1, EMB, SSBP3, RPS27A, ADAR, CD81, TOX2, S1PR5, S100A6, PARP9, RPL30, NAP1L4, ATP5MC3, TRAF1, GALM, PARP14, RDH10, CYBA, ZFP36, SERPINB6, NT5C3A, RPL8, LAP3, LDLRAD4, PXN, RASAL3, RPL7A, IDH2, IFI44, RPL10A, CDV3, SLC9A9, FCRL3, LAIR2, RPS9, WDR83OS, MYL12B, SAMHD1, ANXA6, LGALS1, ARPC3, S100A10, S1PR4, IFIT5, IRF7, FANK1, CFLAR, ANXA1, GZMA, ARHGAP15, CD27, ACTN4, HERC6, ARAP2, TBC1D4, SELL, TNIK, CD96, ARPC5L, IL21R, CH25H, HELZ2, HLA-DPA1, INPP5F, HLA-C, VCL, RASGRP2, IL10RA, GNPTAB, KLF3, GEM, HACD1, BTN3A2, FOSB, SEPTIN11, IGFLR1, OASL, LFNG, RPL28, GZMH, AHI1, EPB41, PRF1, MYADM, COX8A, EML4, PLSCR3, BTLA, IL32, MAN1A2, CDCA7, HSP90AB1, TPP1, LTBP4, PTPN22, RPL4, TRAFD1, GRAP2, NPDC1, ID2, CD164, RACK1, GSTP1, TRIM22, LAIR1, GIMAP4, BBLN, TSEN54, ANKRD10, S100A11, TMEM123, CTSW, C1orf162, FYN, IFNAR2, SMCO4, RNF19A, MAF, VDAC1, IL9R, NOP53, IFIT3, GADD45A, TRIM14, ATP1B3, MBD2, ZNF282, PDCD4, RPS3, RPL36A, GAPDH, CD47, RPL14, PIM3, VDR, SERF2, TRAF3, GPR25, SIPA1, TNFRSF4, KLRK1, EIF2S3, PAM, FOXP3, CNST, ASCL2, CMC1, MTHFD2, CNN2, SERPINB9, IFNG, PPP2R5C, ACAA2, ELMO1, STOM, DNPH1, IFIT2, CD52, CHST12, CD320, COL6A2, SLC27A2, RPL34, IVNS1ABP, EIF3L, TPM3, HAVCR2, RPL26, LIMA1, FKBP1A, XRN1, CD58, RPL32, BATF, UXT, SOD1, RBCK1, ITGB2, CCDC88C, MS4A1, TNFRSF18, CALM3, ZNFX1, RBPJ, CCL20, THEMIS, CORO1A, SPOCK2, GPR65, ZNF331, NKG7, LY6E, CTSH, RAB11FIP1, PLCL1, PHPT1, PSMB10, PLAAT3, HBS1L, IRF9, CTSB, RPS16, SLA, DRAP1, CD84, SASH3, ADTRP, CD28, CCND2, RPL35A, TES, SLC16A3, PGK1, ARMH1, PIK3R1, ARHGAP26, HLA-DRA, PDE7B, ZYX, TIAM1, RPL5, NIN, IRAG2, USP10, F5, PDCD1, MYO1F, GBP1, ATP1B1, FAM184A, RPL17, IKZF4, DTHD1, RNF213, S100A4, CFH, MAP2K3, RPL38, OAS3, TNFRSF1B, PTPN4, SORL1, SNTB2, RPS15, TENT5C, GPR141, NUB1, HLA-DRB1, PABPC1, SARAF, DSTN, HLA-A, PIM2, C1orf21, MAP4, CCDC141, EGR1, RPSA, CCR4, CMPK2, SUN2, UCP2, C11orf21, HOPX, SQLE, PTTG1, EOMES, TAP1, PSMB9, CRTAM, RPS21, NSD3, CD7, SEL1L3, ACP5, SAMD9, CD74, CASK, CNP, ATP2B4, LGALS3BP, MAL, TRADD, RAB29, RPL11, GLRX, RPS4X, CD40LG, TUBA4A, CHMP5, NACA, CXCR3, BTN3A1, RPL27A, FAM53B, POU2F2, ID3, PI4K2B, JPT1, LTA, FAS, MTSS1, ZEB2, UXS1, GBP4, APOBEC3G, TESC, SHMT2, UGP2, MRPL10, PLSCR1, PDE3B, CLIC3, DIAPH1, RPL19, CITED2, PSME1, KLF6, CTSC, FLNA, ARPC1B, ITGAM, GPR171, RPL29, CAMK1, CPD, RPLP2, CCNG2, REL, THADA, TPST2, PALM2AKAP2, KDM6B, TMSB4X, ISG15, RPL13, HLA-DRB5, CEBPD, SDF4, CD4, BEX3, SRGN, CD44, TPT1, MYO1G, ANXA5, AP3M2, DAPK2, ADGRG1, N4BP1, HMGN1, P2RY8, NDUFA13, PLEK, ZC3H12D, AKAP13, CMTM6, SGMS1, SAMD3, LYAR, SLAMF7, TRABD2A, TMEM63A, ANXA2, LIMS1, FAM177A1, SAMD9L, UBE2L6, GADD45B, ICA1, CD55, SEC11A, IFIT1, CBLB, GBP2, GPR174, GADD45G, EEF1B2, RGS1, CPNE2, CCR8, NINJ2, TMSB10, SLC1A5, RHOG, TSHZ2, YWHAQ, PTPRJ, CPNE7, CALR, GZMM, IL1R2, LAYN, RPL21, PSMB3, SH3BP5, DDX60, CD177, VASP, CREM, NFKB1, HTATIP2, IPCEF1, ITGAL, DUSP1, CD109, RAN, NUCB2, TBCD, FABP5, EPSTI1, RPL27, APOBEC3H, HNRNPA3, HLA-E, DUSP5, DDIT4, CCL4L2, GK5, KLF2, CAPG, ZBTB16, ZC3H7A, HIVEP1, LILRB1, FGR, ZBED2, PPM1G, NFKBIZ, SLC15A4, ARL4C, FGFBP2, RPL18, IFNGR1, KLRB1, DDHD1, TRIM25, RNASET2, MYL12A, NR4A2, LMNA, ATF3, SLC12A6, PSMB6, PHACTR2, WARS1, TRANK1, RHOA, RPL37, PGAM1, SMDT1, CHN1, NPM1, SOCS3, CD9, CLIC1, MAP3K1, TSPAN5, LITAF, JAK1, TC2N, UBE2B, GIMAP1, GYG1, TBCB, ITGA6, CD70, CAP1, BCL3, ZFYVE28, E2F3, SERINC5, LAPTM4B, CCL5, SYNE1, SERP1, CD79B, SLC40A1, PRDM1, SLFN5, HLA-F, CST7, PLAAT4, SESN1, APMAP, TXN, CD2, LCP2, TAF4B, PIP4K2A, TOB1, PARP12, MCTP2, BACC1, RPS27L, PPM1K, LDLRAP1, PTP4A2, ICAM2, ABI3, LBH, RTKN2, ARID5B, TANK, HSH2D, NFKB2, TFDP2, PROK2, RPS15A, DUSP16, HERC5, CKLF, PGM2L1, ICOS, HDAC7, PSMD8, PRR5L, PSMA7, CD200, ARPC2, JAML, SMS, CARD16, SGK1, MYBL1, HCST, CX3CR1, KLRD1, NAB1, MYH9, MCUB, PATL2, IFITM1, SLF1, PTPN11, PDE4D, RPLP0, PBX4, RIGI, RPL24, MSN, PTGER4, VAV3, LGALS9, PSMA2, CRYBG1, MSI2, OAS2, HLA-DPB1, AUTS2, OAS1, SP100, CDK6, CEP78, PTPN6, NDUFV2, DTX3L, HMGB1, STK38, ZC2HC1A, GNA15, EIF3H, ETV7, TAGLN2, ATP2B1, STAT1, RPL3, USP18, BHLHE40, ACTB, ENC1, TULP4, CD82, PRKCB, RPL36, RPS28, IFI16, SATB1, RPL15, CAPZB, EEF1G, PHLDA1, SESN3, PAK2, SLAMF1, DIP2A, PARP8, NELFCD, DUSP4, EFHD2, PELI1, GIMAP5, CXCR6, RASA3, ADK, CLSTN3, CEMIP2, PTGER2, ARHGAP18, RPS3A, DYNLL1, FBXW5, ITGAE, EVL, RPS13, PKM, FHIP2A, NHERF1, RSAD2, F2R, LPAR6, PCED1B, FRMD4B, TMEM200A, MT2A, TNIP3, TCF7, GK, ANKRD28, TNIP2, TAGAP, DOK2, RAP1B, C12orf75, GLIPR2, IL1R1, MYC, LPCAT1, RPL12, EZR, REEP5, LAMP3, PRKCA, PREX1, SNX9, ATXN1, PARP10, SEM1, SYNGR2, PSMB8, SRGAP3, PLIN2, ADGRE5, SYT11, PECAM1, GBP5, CDC42SE1, CNIH1, TTC16, VIM, ITGA1, ERN1, LAPTM5, LTB, GZMB, RPS6, CCND3, XCL2, TRIM21, EIF2AK2, THOC3, CLEC2D, TXK, FCRL6, IKZF3, NAMPT, CCR6, CCR5, TBX21, JUNB, ZNF683, PLP2, ADD3, CD99, WNK1, IL2RG, PPARG, MRPS6, CLU, ZNRF2, RPS20, IL6ST, LAT, CLDND1, ARL3, ZBP1, BEX2, TSPAN17, IL7R, MXRA7, APOBEC3C, RPL10, BANF1, IGF2R, IL2RA, TAP2, NMI, JARID2, TNFRSF9, TMEM50A, PRDX1, SH2D1A, AOAH, TFRC, TMEM167A, SPATS2L, TNFSF8, STK17A, RPL31, GNLY, FCGR3A, RPL13A, RGS16, TNFRSF25, IRF4, AKIRIN2, RPL39, ITPR1, RPS18, SIRPG, AREG, AHNAK, ZBTB38, DNAJB1, FOXP1, CCR7, TTN, LYST, NME2, SIPA1L1, TESPA1, VOPP1, MAGEH1, NAPA, G3BP2, NUDT16, IL21, ZNRF1, RPS11, LAG3, SLC16A1, CRIP1, USP28, IFI44L, NR3C1, RPS2, MX1, PFKFB3, FAM13A, CD6, RPS8, CDC25B, FAAH2, SHFL, RANBP1, SPN, HLA-DMA, TSPO, ATP10D, IKZF2, TGFB1, EIF3F, CD59, NIBAN1, RABAC1, CXCL13, EEF2, TLN1, SLC7A5, RPL18A, SMARCA2, RPL23, AGTPBP1, CCDC6, GALNT6, OSBPL5, DUSP10, PDIA6, LDLR, PTGDR, CORO1B, USP15, AGFG1, PLEKHG3, CASP1, COMMD8, PHF11, PFN1, CD247, CD63, CD3G, NR4A1, PYHIN1, TTC38, RILPL2, SHISA5, NOSIP, CTSA, YWHAH, NMB, METTL9, EIF3E, MBP, STING1, PLEC, ENO1, LEF1, RPL6, IGFBP4, CTLA4, HNRNPLL, RPS12, CLEC2B, MAP3K8, ADRB2, IFI6, SLA2, FCMR, MAP1LC3A, STAM, TNIP1, RPL9, MAST4, TLE5, GZMK, TPI1, ENPP4, BIRC3, FKBP5, PRSS23, BTG3, NELL2, MATK, BLOC1S1, ENTPD1, NFKBIA, PARK7, NCF4, NCALD, PMAIP1, STAT2, IFITM2, OAZ1, PML, NDFIP2, SYTL3, CCDC167, RHBDD2, TNF, HIF1A, PTMS, TRPS1, SMCHD1, GPR183, MX2, EBI3, DDX60L, APOL6, PTP4A3, GIMAP7, BCL2L11, SLC25A6, HLA-DQB1, SAMSN1, SAT1, CD226, CIMAP1B, PNPT1, PPP1CA, TNFSF9, PLAGL2, HAPLN3, FTL, TAB2, AQP3, HPGD, ADAM19, EEF1A1, TOX, FLT3LG, METTL8, RPS14, XAF1, KLRF1, CASS4, TNFSF10, NME1, ALOX5AP, EMP3, FOS, ITM2C, LSP1, ZNF831, LDHB, ABLIM1, SLC2A3, SPON2, RAP2A, ARHGAP25, AGPAT4, AGTRAP, BST2, RGCC, DUSP6, SH3BGRL3, DUSP2, PLEKHA1, BIN2, GLCCI1, PSME2, IRF1, CCL4, PPP1R18, SSBP4, LIMD2, DENND2D, CD300A, ISG20, RIPOR2, R3HDM4, HLA-DQA1, KLRG1, PTPN13

Column: 41590_2026_2596_MOESM7_ESM.xlsx-Supplementary_Table_4d-Unnamed_2
Genes (995): GZMH, CD320, TYMP, DDHD1, TOX2, METTL8, HLA-DQB1, CCL4, RPL11, DUSP16, DTHD1, TMSB4X, CFH, ZFP36, NIBAN1, CCL3, REEP5, SPON2, MYBL1, HLA-F, ADK, SAMD9L, CCL20, IFNG, CASP1, CBLB, IL21R, IKZF2, RPS11, RILPL2, RPL13A, IL7R, CD84, MYADM, SARAF, CD226, CD4, TRIM14, TMEM50A, ANXA6, GK5, UCP2, EIF3F, TGFB1, TRAFD1, N4BP1, IL6R, CIMAP1B, IGF2R, KLF2, CHN1, SLA2, TESPA1, CLDND1, TBCB, VDR, SEM1, PLSCR3, EVL, CCNG2, CD6, PCED1B, SYTL3, ENTPD1, IFIT5, EIF3L, BTLA, BBLN, SERP1, GPR25, DIAPH1, NDUFV2, G3BP2, PARP12, HLA-DQA1, CD58, IPCEF1, NOSIP, RPL10A, PRR5L, IFITM1, STOM, LFNG, PI4K2B, ABI3, RPL18, LGALS9, ARAP2, ETV7, CCL5, CARD16, RPS16, NUCB2, NINJ1, TULP4, IFIT3, TBC1D4, HLA-DRA, DYNLL1, PHLDA1, CYBA, PSMB6, TUBA4A, SLF1, CD200, P2RY8, TFDP2, IRF4, HPGD, OAZ1, ATP13A3, RPLP2, PNPT1, ZNRF1, RPL4, VASP, C1orf21, IDH2, RPS15, CD164, EFHD2, GPR174, FCGR3A, ITGAM, GBP1, TNIP1, SLC25A6, BCL2L11, IRF1, ZNF292, MFHAS1, CTSA, PARK7, SRRT, TBX21, INPP5F, CRTAM, SAMSN1, RNF19A, HIF1A, RASGRP2, ISG15, ASCL2, ZNF831, SMARCA2, CD55, ATF3, CCM2, LY6E, LAMP3, GLRX, PGAM1, ADTRP, ATP1B1, ITGA1, GYG1, BEX3, RPS6, ARPC2, FCMR, NMI, DTX3L, HMGN1, GEM, LDLRAP1, ARHGAP26, PELI1, SMCO4, PTPN22, TENT5C, SP110, LIMD2, EIF2S3, JARID2, TRIM21, RPL38, CD79B, S1PR5, CASK, ICOS, CLU, LILRB1, USP18, APMAP, NCOA3, ADRB2, SAT1, LCP1, DNAJB1, TNFRSF4, CD27, SIPA1, SGMS1, ADD3, SORL1, RPL36, AP3M2, GALM, DDIT4, IFI44, PATL2, UXT, IFI16, UGP2, PALM2AKAP2, PAK2, ZBTB38, BTG3, LITAF, RASA3, CPNE7, GLCCI1, APOL6, FAS, ELMO1, CREM, LTBP4, LEF1, IRF9, ISCU, NAPA, ATP1B3, IFI6, IFIT1, TTC38, PSMB10, ARL4C, RGCC, RHOG, F2R, RIGI, RAB11FIP1, LYAR, RASAL3, TLE5, TPT1, DPP4, ID3, PECAM1, MYL6, USP28, CCDC167, NAMPT, ZNRF2, ISG20, PSMA7, CD2, RCAN3, RPL17, IL6ST, MAP3K1, CD300A, SLAMF7, SRGN, METTL9, LAP3, PDCD1, NKG7, SLC7A5, OAS2, GLIPR2, TXK, TBCD, UXS1, AHI1, SSBP4, DOK2, PRKCB, CNP, ITPR1, PFN1, WNK1, RAP1B, TRADD, CRYBG1, SH3BGRL3, TSEN54, RBPJ, SERPINB6, ZNF331, ADGRG1, RNASET2, SLAMF1, HLA-E, TNIK, TNFRSF18, RSAD2, CRIP1, LAYN, HLA-C, TRIM25, PIM1, NUB1, ITM2C, GK, MSN, RAP1GAP2, TC2N, S100A6, HOPX, RPS23, PTTG1, GPR141, TIAM1, ID2, NSD3, RPS3, EZR, DRAP1, CD28, THOC3, SIPA1L1, LIMS1, TSPAN5, RPL27, ATP10D, CD247, PML, RPL7, IKZF4, SH3YL1, CCR5, PGM2L1, NACA, VOPP1, PREX1, CASS4, PTPN6, LPAR6, RPL34, YWHAH, CAMK1, CD52, FGFBP2, CCDC6, TSPAN17, FAM13A, CSF1, RPS21, DSTN, EEF1B2, CD99, RASSF1, ZNFX1, CNST, XCL1, HLA-DRB1, HAPLN3, HCST, AREG, GADD45G, ICAM2, PIM2, ARHGAP18, ANKRD28, SEC11A, FYN, FRMD4B, GPR65, CD82, PLEC, ATP2B4, PDE3B, FANK1, CTSD, GAPDH, NFKB2, HSP90AB1, LIMA1, IL2RB, GIMAP5, IL9R, SH2D2A, CLIC1, CHMP5, RGS1, ENC1, SOCS3, NOP53, SLA, COL6A2, CDC42SE1, CPD, CCND3, CD74, GBP2, PARP10, ARMH1, CDV3, IFI35, CCL4L2, KDM6B, SNX9, SPATS2L, TMEM200A, ZC3H12D, ATP2B1, RTKN2, OASL, CD7, NCALD, CEP78, SLC27A2, NMB, RPS8, OAS1, ABLIM1, HNRNPA3, HLA-A, RPL37, EIF2AK2, ANXA2, FAM177A1, BTN3A2, TIGIT, KLRF1, SMS, S100A11, HLA-DRB5, KLRK1, DUSP2, MAST4, MRPL10, SLFN5, APOBEC3H, PLAAT3, TNFRSF25, PHF11, ZNF683, FTL, ABHD17A, FOS, PBXIP1, KLRD1, SGK1, MX2, RPL9, C11orf21, TES, FOXP1, UBE2F, MRPS6, GIMAP7, ACTG1, FAM184A, NPDC1, MYL12B, SSBP3, TFRC, SESN1, ACTN4, TNIP2, ENO1, RPL15, MYL12A, PRDX1, ATP5MC3, THEMIS2, TRAF1, HTATIP2, SLC12A6, HAVCR2, CCDC141, CEMIP2, SERF2, EEF1A1, BLOC1S1, PIK3R1, PPM1K, BATF, SDF4, SPN, NAP1L4, TNIP3, RHBDD2, AGFG1, RPS2, PBX4, ITGA6, YWHAQ, MTSS1, COX8A, RACK1, RPL3, PLAC8, IFIH1, IQGAP1, PSME1, TNF, MTHFD2, USP10, TNFRSF9, CD70, IFI44L, RABAC1, HSH2D, IL1R2, VDAC1, MBD2, CX3CR1, GZMK, CCR7, AOAH, PFKFB3, GLUL, GNA15, NT5C3A, NELFCD, EPSTI1, ZYX, TAP1, ACP5, SP100, PPP1CA, VAV3, MAGEH1, CCR4, LCP2, GIMAP1, NR4A2, AKAP13, SMDT1, LSP1, STAM, UBE2L6, PTP4A2, RPL35A, TMEM167A, NEDD9, FABP5, PGK1, TNFRSF1B, PTGDR, TANK, MYH9, SLC2A3, PSMD8, PLEKHA1, CD40LG, SMCHD1, LTA, SLC40A1, FCRL3, FGR, CD59, RPS18, CAP1, NME2, RPS13, RPS12, COTL1, CDK6, RPL28, TNFSF10, IVNS1ABP, HERC6, SHMT2, MYC, C1orf162, SH3BP5, PARP8, TAPBP, LGALS1, GRAP2, PARP14, CD109, MSI2, NDUFA13, TPM4, BEX2, SIRPG, PMAIP1, RPL6, PTMS, LAIR2, FXYD5, WARS1, EGR1, NINJ2, CALR, ENPP4, APOBEC3C, ZBP1, LMNA, MT-ND4, CD3G, VCL, GSTP1, ANKRD10, JUNB, TPP1, RPS14, PLCL1, LDHB, CORO1A, RIPOR2, RPL30, CXCL13, TPST2, CD81, SLC15A4, LGALS3BP, PROK2, IRF7, RPS25, MAN1A2, NR4A1, PTPRJ, TAB2, AHNAK, RPS3A, BANF1, PXN, PPARG, PTP4A3, TSPO, MCUB, IFIT2, SQLE, RPL13, HIVEP1, CD177, PAM, TAP2, GALNT6, LDLR, PLEK, RAP2A, STING1, TOB1, RPL12, CXCR3, GPR183, ITGAL, MT2A, S100A4, ITGAE, RPS7, BIN2, GNLY, CTSW, MAP1LC3A, GBP4, RPLP0, KLRG1, MX1, PTPN4, NIN, CLEC2D, CFL1, BIRC3, IL32, MCTP2, UBE2B, CTSC, PLAGL2, MATK, SERINC5, ARHGAP15, RPL24, SHISA5, EML4, TNFSF8, TMEM63A, EOMES, ZBED2, CD47, DUSP5, GNPTAB, RPL39, SOD1, BST2, PHPT1, RPS4X, FCRL6, BTN3A1, RPS15A, SELL, MAL, BACC1, NELL2, SAMD3, MAP4, SMAP2, PRDM1, PLEKHG3, RPS20, CD44, ARHGAP25, HDAC7, RUNX3, IL2RA, GZMB, CD9, PKM, NBL1, BACH1, CHST12, LPCAT1, ZBTB16, DENND2D, NFKBIA, TSHZ2, SH2D1A, CCR8, ITGB2, DUSP4, LTB, RPS5, TCF7, TOX, HLA-DMA, TPI1, NDFIP2, ZNF282, RPL29, PLIN2, IL21, ZEB2, NFKB1, ATXN1, SHFL, IL2RG, PPP1R18, TAF4B, RHOA, TRAF3, CORO1B, GZMM, RELB, LAG3, SAMD9, RPL27A, NUDT16, LDLRAD4, ALOX5AP, SEL1L3, GADD45B, TGFBR3, STK17A, PLP2, TSPAN32, EIF3E, C12orf75, NCF4, ANXA1, OAS3, SYNE1, JPT1, SEPTIN11, FBLN7, AUTS2, ARID5B, SLC1A5, IFITM2, RPL18A, CTSH, CLEC2B, ZC3H7A, HELZ2, EEF1G, SLC16A1, XAF1, ITM2A, FHIP2A, CTLA4, TPM3, CMTM6, TTC16, CITED2, COMMD8, SUN2, ARPC1B, NR3C1, CTSB, VIM, RPS27A, OSBPL5, EBI3, PDCD4, HBS1L, TRIM22, RPL23, USP15, SLC16A3, IFNAR2, DDX60, BHLHE40, MYO7A, ACTB, CKLF, PTGER4, CNIH1, CST7, MAP3K8, SPOCK2, FOSB, RPSA, SLC9A9, FAAH2, STK38, STAT2, WDR83OS, MS4A1, CD63, PDE7B, PRF1, DAPK2, CCND2, PHACTR2, XCL2, PLAAT4, TAGLN2, CPNE2, IGFLR1, PLSCR1, PSMB8, CLIC3, PTPN7, RPL36A, PPP1CC, CRADD, TRPS1, ICA1, EEF2, PASK, RPL19, RPL14, MBP, RPS28, ERN1, LBH, TAGAP, SERPINB9, LYST, DUSP1, JAK1, RPL26, TMSB10, CMPK2, RPL5, STAT1, NME1, CCR6, RGS16, FBXW5, PARP9, DNPH1, HACD1, PIM3, PDIA6, LAPTM4B, IL1R1, ADAR, DIP2A, MAP2K3, FKBP1A, CH25H, EPB41, TNFSF9, CNN2, IL10RA, GZMA, RPL8, ADAM19, DUSP6, RBCK1, EIF3H, FLT3LG, CD96, GBP5, IL18R1, AKIRIN2, RPL10, CFLAR, LAT, CDC25B, FKBP5, PYHIN1, RPL22, SESN3, TESC, NFKBIZ, LGALS3, LAPTM5, SYNGR2, KLF3, KLRB1, PSME2, PSMA2, THADA, SNTB2, NAB1, IKZF3, TRANK1, E2F3, SAMHD1, CALM3, CLSTN3, LAIR1, PRSS23, GNG5, GPR171, HMGB1, RANBP1, RPL21, SOD2, FHIT, RPL32, PABPC1, CEBPD, AGPAT4, TLN1, POU2F2, RPL7A, MYO1F, PSMB3, FLNA, PTGER2, IFNGR1, HERC5, PSMB9, AGTRAP, S1PR1, SASH3, XRN1, PIP4K2A, GIMAP4, R3HDM4, TMEM123, MAF, HLA-DPB1, PRKCA, F5, EMP3, PDE4D, HNRNPLL, JAML, DGKA, THEMIS, RAN, PPM1G, APOBEC3G, TRABD2A, SYT11, GADD45A, ARPC3, CCDC88C, EMB, RAB29, MYO1G, REL, SATB1, CDCA7, DUSP10, ARPC5L, KLF6, IRAG2, RDH10, RPL31, IGFBP4, ADGRE5, CAPG, RPS9, DDX60L, MXRA7, SRPK2, FAM53B, TXN, S100A10, TTN, CAPZB, ZC2HC1A, NHERF1, AQP3, S1PR4, PHTF2, SRGAP3, NPM1, PPP2R5C, FOXP3, PTPN11, RNF213, PTPN13, ZFYVE28, AGTPBP1, ARL3, ACAA2, CMC1, ANXA5, CXCR6, HLA-DPA1, BCL3, PAXX, RPS27L

Column: 41590_2026_2596_MOESM7_ESM.xlsx-Supplementary_Table_4e-Unnamed_1
Genes (726): CIMAP1B, MS4A1, DUSP1, HNRNPLL, SPATS2L, IFIT3, AHNAK, LNPEP, SH3BP5, IRF2, SLC15A4, ISG20, TRADD, MTHFD2, TES, GATA3, PSME2, ZEB2, INPP4B, CMIP, FOXO1, TANK, P2RY8, DENND2D, NCR1, IFIT5, PSMB10, IRF9, SGK1, FOXP1, FKBP1A, SORL1, CD7, PARP9, SLA2, GYG1, NFKBIZ, TAP2, KLRC2, IVNS1ABP, TNFSF9, KLRC1, COTL1, DPP4, GZMH, CST7, SAMD9, RABAC1, CRTAM, MYH9, FXYD2, CCDC88C, THEMIS, TAF4B, LDLRAP1, COL6A2, GZMB, HSH2D, BTG1, CD44, TMEM14C, LDLRAD4, RPLP2, RPL36A, GZMM, CD164, LPCAT1, RPL3, TAGLN2, RPL9, JUNB, STK17B, CMPK2, GBP4, MPZL3, IGFLR1, ARHGAP9, TIFA, PGK1, ITGB2, FOSB, TOB1, APOBEC3G, RPL7, SAMHD1, MX2, TNFSF8, MYBL1, PNPT1, HLA-DPA1, GPR171, SPRY2, ANTXR2, CHMP5, RBPJ, PPP2R5C, RPS15A, PABPC1, VIM, PLEK, RSAD2, USP28, ATP1B1, IL4I1, CXCR6, TNFAIP3, PERP, ITM2A, AQP3, ZAP70, LTB, MX1, PI4K2B, GK5, XAF1, DAPK2, ZYX, CD82, KLRB1, ZNRF1, CSF1, SAMD9L, ISG15, FXYD5, IFITM2, MTSS1, RPL29, TRABD2A, NHERF1, RPLP0, CLNK, SRPK2, APMAP, CNP, RPS16, TLE5, SMIM3, HLA-DQA1, VSIR, SP110, ADD3, FAM241A, SERP1, RGCC, RAB37, KIR2DL3, S100A6, CD55, N4BP1, EEF1B2, RPL19, DRAP1, JUND, CLDND1, RGS10, UBE2F, CD2, PRKD2, DSE, ZBP1, RPS20, HLA-DRA, CCND3, PLEC, AGTPBP1, TFDP2, NCF1, ASCL2, RPL13, CISH, KLRD1, PLD1, SP140, APOBEC3H, RPL12, CEMIP2, GCHFR, EIF3E, SH2D1A, CXCR3, NELL2, RPL10A, ADGRG1, PRSS23, LST1, RPL22, FXYD7, TMEM123, ICAM2, SSBP3, CD69, RIGI, BST2, ZFP36L2, USP15, RPS4Y1, SUSD3, KLF6, S100A4, HLA-DRB1, ACTN4, RPS6, SLFN5, TRANK1, SPN, HELZ2, NIBAN1, CYTIP, PTPN12, OSBPL5, PLEKHO1, NCF4, RBL2, CD40LG, NR1D1, IKZF2, PTPN18, PDE3B, PRF1, FBXW5, IFI44L, LYAR, EFHD2, GIMAP7, LAG3, KLRF1, NOSIP, ZNF331, LAT2, PTGDR, PLAC8, TNIP3, RNF213, METRNL, PIM2, USP18, SPRY1, TNFRSF9, SASH3, SYTL3, TRIM21, GZMA, PASK, NCAM1, HERC5, SPOCK2, CMC1, RPS9, ZNF683, HLA-DRB5, ITGA1, OAS1, GBP2, PSMB8, SESN1, PFKFB3, MAL, CDC14A, SLC25A6, GBP1, RPL18, JAML, GAPDH, SUN2, RPL30, RPL32, ZBTB16, RASGRP2, ATM, TMSB10, ATF7IP2, RPL38, TNFRSF25, PARP10, ANXA1, EEF2, RPS8, KLF3, NAPA, LSR, HLA-DQA2, RASA3, CD63, RPS27A, PLEKHA1, UBE2L6, CTSH, CLIC3, RPL17, SATB1, RPL13A, SYNE1, LY6E, ID2, ADAM19, ZFP36L1, SRGN, PTMS, G3BP2, FKBP11, CHST12, RACK1, FABP5, DOCK10, CAMK4, OSTF1, IFI16, LYST, RIN3, PAG1, LDHB, ELK3, EEF1A1, DGKA, EPSTI1, BIN2, RIPOR2, ATF3, PLXND1, RPL35A, ERN1, GNG5, CCR4, HLA-DPB1, GBP5, RAB29, PARP12, CCR6, CTSW, AUTS2, PHLDA1, BCAS4, EZR, ANKRD28, PDE4D, IFNG, DTX3L, OAS3, HSPA1B, IRF7, TNF, PDCD4, PIK3IP1, ATP8B4, RPSA, RNF19A, FOS, SLC1A5, ARAP2, SOCS1, RPL18A, RPL4, ADGRE5, KRT86, SLC44A2, GLIPR2, PTPN22, GLUL, EML4, LAIR2, STAT2, RAP2A, GADD45B, SLAMF1, PDE4A, SCML4, IFITM3, GPR25, FYN, XRN1, CDKN2D, TXN, CD226, CKLF, ODF2L, C12orf75, KLRG1, MAP3K8, MATK, RPL21, PDE7A, CTLA4, IL7R, GNLY, LGALS3, NR4A2, CASK, TPT1, ACP5, CD74, SLC16A3, ELF1, TNFRSF4, NR4A1, C1orf21, HLA-DQB1, DDX60, IL9R, CD9, ANXA5, SOCS3, GZMK, SARAF, GPR183, ADRB2, EMB, ANXA2, MCUB, PLEKHG3, TTC16, PML, RGS1, PARP14, CREM, SKIL, PLAAT4, NR3C1, LILRB1, CRIP1, SPINT2, IFITM1, NFKBIA, EOMES, VSTM2L, DDIT4, RPS2, PRR5L, VCL, TXNIP, MYO1F, FASLG, RPS13, KIR3DL2, BHLHE40, LITAF, TAP1, ITGAM, RPS28, RBCK1, CCNH, CEBPD, RPL11, TLE1, S1PR5, XCL1, PHF11, NOP53, SMCHD1, TNFSF10, ARMH1, ITGAE, IFI6, CALCOCO2, CTSA, NKG7, IQGAP1, PBXIP1, PALM2AKAP2, TMIGD2, IFIT2, DOCK5, FCMR, PDCD1, TXK, SP100, C1GALT1, HERC6, KAT6B, RPS15, SESN3, BLK, TRIM25, SAMD3, LGALS9, TTC39C, ICOS, BATF, MAF, FBXO6, FRMD4B, CASP1, CDC42SE1, CCR7, TRAT1, RPL34, IL18RAP, CD96, ZFP36, RCAN3, FLNA, IGF2R, APOL6, PYHIN1, RPL14, FKBP5, ARHGAP25, KIR2DL4, FCGR3A, PSMB9, LAP3, THEM4, IFI44, DUSP5, CD27, HSPA1A, ZNFX1, LDHA, PBX4, TMEM200A, PPM1K, PFN1, SEPTIN11, IFIH1, KIR3DL1, CCL5, ATP2B1, PXN, CITED2, S1PR1, RPL36, PNP, RUNX2, NAP1L1, ARPC5L, TNFRSF18, SERINC5, TRIM22, CDC25B, PDE4B, RPS23, CD28, TAB2, LMNA, ENC1, TPM4, RPS21, FAAH2, CHD7, LEPROTL1, EGR1, CD300A, CD320, PSME1, PLSCR1, RPL39, IL18R1, RORC, FGR, FOSL2, RAP1GAP2, OASL, DDX60L, HELB, RTP4, TIMP1, CCL4, PIK3R1, DUSP16, RPL15, CEP78, SNX6, CTSD, ECE1, SFMBT2, DOK2, FAM3C, RPL6, FCRL3, NT5C3A, NRIP1, DNAJB1, GPR141, KIR2DL1, IFNGR1, LGALS1, OGFR, NPM1, RORA, C1orf162, RPS6KA3, TESPA1, JUN, CLU, CX3CR1, SAT1, SYTL2, ABI3, PARP8, RPS25, ABHD17A, RPS12, PTP4A2, TENT5C, RCBTB2, ARL4C, NCR3, RBMS1, CCL3L3, RPS18, PIK3AP1, UCP2, CCL3, RPL28, HINT1, RPL37, CASS4, SLC7A5, PHACTR2, EIF2AK2, IFIT1, PTPN4, HPGD, MMP25, SRGAP3, CAPG, PER1, KIF5C, RPLP1, ADAR, SLC4A10, MBP, DUSP4, MT2A, CTSC, NUB1, TOX, RPS5, FCRL6, BIRC3, OXNAD1, ABCB1, EIF3L, ITM2C, DUSP2, PRNP, WNK1, TBCD, HAPLN3, IL23R, STAT1, ATP10D, RPS4X, PRR5, NACA, ST3GAL1, SHFL, EEF1G, FGFBP2, RPL10, RPL8, CAPN12, PLP2, IL32, TIGIT, RAP1B, MYADM, FTH1, RPL5, PRDM1, LAMP3, CERK, STYK1, FLT3LG, XCL2, HIPK2, SHISA5, CD38, KLF2, IL2RB, TRAFD1, LEF1, MYO1G, S100A10, S100A11, PRKCA, MGAT4A, TCF7, NMI, TPST2, RPS3, SAMSN1, HOPX, SPON2, IFI35, POFUT4, OAS2, AREG, AOAH, RASSF1, DTHD1, GPR65, CD47, TYMP, SNX9, SELL, SLC2A3, STK38, TTC38, SLF1, PTGER4, CCL4L2, TBXAS1, TBX21, MYC, TTN, GOLIM4, EVL, HOOK2, RPS3A, TSPAN32, ARHGAP15, ITGAL, ALOX5AP, CD247, TYROBP, PATL2, ME1, PRKCB, RPL24, TGFBR3, AHR, KLRC3, SCART1, RPS14, HLA-DMA, LTK

Column: 41590_2026_2596_MOESM7_ESM.xlsx-Supplementary_Table_4e-Unnamed_2
Genes (727): SLC15A4, SMIM3, RACK1, ELF1, BHLHE40, MYH9, ACP5, PERP, RPL18A, EGR1, ARMH1, CD300A, KLF3, BTG1, PLEKHG3, GPR171, TBX21, EOMES, EVL, LEF1, JUND, CASK, MAP3K8, RSAD2, LTB, ATM, DUSP5, XAF1, FGR, SERP1, DPP4, TENT5C, HOOK2, LMNA, IFIH1, BCAS4, FXYD5, SGK1, PARP14, CCDC88C, KIR3DL2, KAT6B, ZNRF1, LDLRAD4, KIR2DL1, PTGER4, PDE4D, CTSW, PPP2R5C, RPS2, CDC25B, MMP25, NOSIP, CXCR6, XCL2, LDHB, RGS10, GPR141, KLF2, FTH1, RPL35A, FKBP11, KLRG1, KIR2DL3, ZNF331, HLA-DRA, TCF7, HSH2D, FOSB, IKZF2, SAT1, ATP10D, HERC6, PRF1, MATK, ME1, CD9, ANTXR2, TMSB10, PATL2, GNLY, PRSS23, RAP2A, TRAT1, CCL4L2, FAAH2, LDLRAP1, ANXA2, TAP2, FXYD7, S100A6, ACTN4, ZFP36, HLA-DRB1, SESN3, FAM241A, SESN1, ATF7IP2, LYAR, IFIT2, RPLP0, BLK, SLC44A2, SH3BP5, MAF, UBE2L6, NCF4, ADD3, THEM4, PTPN12, DOCK5, HOPX, SSBP3, CIMAP1B, TSPAN32, OGFR, TOB1, S100A11, TTC38, DSE, TES, CD82, EEF1G, DAPK2, OSTF1, ARHGAP9, CERK, ITGB2, PRNP, APMAP, SRPK2, ADGRG1, SNX6, IL32, KLRC3, RPLP2, GIMAP7, KLRD1, RPLP1, PARP8, ERN1, COTL1, IFIT3, EZR, ADAM19, GBP2, NAPA, MT2A, DUSP4, TLE1, ITGAL, PRKD2, RPL24, RPL3, PABPC1, USP18, CD164, PNP, SCML4, ZAP70, NAP1L1, RBCK1, SP100, SPN, GATA3, TIGIT, TNFRSF4, PSMB8, GOLIM4, RPL36A, OAS1, ST3GAL1, FBXW5, HNRNPLL, EIF2AK2, DOK2, GLIPR2, IFI16, SMCHD1, ADRB2, IFI44L, TIFA, TAB2, C1orf162, PIK3AP1, THEMIS, CAPN12, PLD1, NR3C1, CRIP1, ICOS, SAMD9L, NELL2, IRF2, RCBTB2, HAPLN3, RPL7, RPL29, FBXO6, CMPK2, PALM2AKAP2, RPS8, FCRL3, CCR6, ADGRE5, CX3CR1, XCL1, RBL2, VIM, RPL17, MCUB, TXK, CCL4, APOL6, GPR65, CTSA, SFMBT2, DUSP1, RORA, CHST12, GZMH, ZNF683, CD247, SAMD9, MYO1F, ISG15, GZMM, SLFN5, TRIM21, GPR183, TPST2, CTSC, DDIT4, S1PR5, APOBEC3H, CCND3, AOAH, HLA-DPB1, DUSP16, PLP2, PFN1, PTGDR, PARP10, SLC16A3, LAIR2, RGCC, TPT1, S100A10, PSMB9, PER1, FLT3LG, CASP1, NR1D1, OAS2, RIGI, ICAM2, CCR7, TANK, COL6A2, MBP, TTC39C, TRANK1, KLRC2, KIF5C, PLAC8, CLNK, PML, KRT86, RPL28, GPR25, TTC16, GBP1, RPS21, ZFP36L2, IFI44, FKBP5, LYST, ATP8B4, RPS14, IGFLR1, RAP1GAP2, RPS13, FOSL2, TTN, CTSD, CD74, AQP3, HLA-DRB5, PRKCB, CD7, IL4I1, S100A4, CDC42SE1, SAMHD1, RIPOR2, FABP5, SNX9, MYADM, ZBP1, NUB1, RPL13, PDE4B, PHACTR2, CD38, AHR, ELK3, EFHD2, CCL5, HLA-DQB1, TRIM25, CD226, NMI, GYG1, RPL6, CTLA4, PFKFB3, NIBAN1, RPS16, WNK1, SUSD3, GADD45B, SHFL, PDE4A, PI4K2B, EMB, CD320, ARAP2, TNFSF10, CLIC3, SPINT2, CITED2, FXYD2, PHLDA1, CD55, CAMK4, RPS3A, KLRB1, RPL12, TXN, ABCB1, CSF1, RPL5, MYBL1, SLC2A3, PBX4, UCP2, PDE3B, IFITM1, LDHA, CREM, HSPA1B, SOCS3, LST1, SAMSN1, RPS9, CMIP, GAPDH, RPSA, IL18R1, ANXA1, RPL13A, RPL39, RAP1B, HPGD, ALOX5AP, RPS15A, LNPEP, ZEB2, VSIR, UBE2F, APOBEC3G, C1orf21, RPS28, PTPN18, RAB37, RPS20, DNAJB1, FAM3C, CD2, RPS4Y1, SORL1, EEF1A1, NPM1, JUNB, PPM1K, RPS18, TMEM200A, GBP5, NFKBIZ, PASK, TMIGD2, IL18RAP, RBMS1, SARAF, RPL8, AUTS2, SLF1, RPS4X, INPP4B, IFITM3, SOCS1, RPS12, SRGAP3, IFIT1, PDCD4, RPL9, GCHFR, CALCOCO2, G3BP2, LAG3, LILRB1, RPS27A, RPS5, PSME1, VCL, HSPA1A, PLSCR1, HELB, NOP53, EEF1B2, MX2, SP110, OXNAD1, LAP3, NCAM1, CRTAM, CD40LG, SATB1, PLEKHA1, CHD7, MGAT4A, CTSH, TRIM22, MAL, USP15, PIK3IP1, TRAFD1, TRABD2A, CCR4, SPON2, IFIT5, CKLF, TNFSF8, STAT2, NACA, IRF7, BIRC3, P2RY8, ZYX, TPM4, TNFAIP3, IVNS1ABP, ZNFX1, MTSS1, CD28, FCRL6, RASA3, CCL3L1, FOS, CDC14A, SEPTIN11, CASS4, AREG, CD27, KIR2DL4, SLC25A6, TMEM123, NR4A1, ECE1, HELZ2, OSBPL5, ITGAE, GZMA, FOXP1, SPRY1, S1PR1, SLC1A5, RPL21, POFUT4, RPL32, CST7, RCAN3, ASCL2, TNF, XRN1, RPL19, ZBTB16, CISH, RPL30, PAG1, IFITM2, RASSF1, CAPG, STK38, TOX, ISG20, CLU, TAF4B, RIN3, FCMR, NT5C3A, SKIL, PRR5, HLA-DQA2, GBP4, PTPN22, RPL38, PARP9, DUSP2, GK5, TAGLN2, BATF, FLNA, CMC1, SYTL3, CEP78, TXNIP, NCR1, TBCD, TMEM14C, PTP4A2, CXCR3, RPL37, NR4A2, CNP, STYK1, RGS1, SLAMF1, MX1, STK17B, RPL18, PLEK, TAP1, TIMP1, SP140, EEF2, ARHGAP25, ATF3, IFI6, PRKCA, SLC7A5, FRMD4B, ATP1B1, TESPA1, FOXO1, METRNL, RASGRP2, ID2, RUNX2, SYNE1, CD69, RPL10A, DDX60L, SUN2, IL23R, DDX60, RPS23, ITM2C, JUN, LY6E, ITGA1, USP28, PLEKHO1, AHNAK, LAT2, ARL4C, ODF2L, SH2D1A, NHERF1, FASLG, RPL15, TNFRSF25, CD44, BIN2, HIPK2, BST2, PDCD1, ARHGAP15, MPZL3, NKG7, ITM2A, KLRF1, RPS3, RAB29, VSTM2L, ZFP36L1, EML4, TYMP, KIR3DL1, SAMD3, RPL36, SERINC5, RPL4, CCNH, PXN, IL7R, DTX3L, NBL1, FCGR3A, CHMP5, RABAC1, CD96, PIM2, AGTPBP1, SRGN, IGF2R, PLEC, HINT1, PTPN4, PNPT1, KLRC1, IFNGR1, EIF3L, FKBP1A, TRADD, LPCAT1, IFI35, RNF213, GLUL, TBXAS1, DGKA, GZMK, ANKRD28, IQGAP1, PTMS, OASL, RNF19A, RPL22, C1GALT1, LAMP3, TNFRSF9, CEBPD, CD47, ATP2B1, MS4A1, LGALS3, DENND2D, EPSTI1, RPL10, SASH3, RTP4, LTK, SPOCK2, LGALS1, FYN, RPS15, PLAAT4, HLA-DQA1, ITGAM, GNG5, LEPROTL1, GZMB, IRF9, RPS25, RPS6KA3, ARPC5L, CYTIP, SPATS2L, SCART1, NRIP1, PBXIP1, CD63, MYC, PARP12, PLXND1, MYO1G, N4BP1, PGK1, RORC, RPL34, ABI3, IL9R, SELL, DRAP1, HERC5, PRDM1, SHISA5, SLA2, HLA-DMA, OAS3, NCF1, TNIP3, CCL3, PHF11, TFDP2, LITAF, TNFSF9, TNFRSF18, DOCK10, ADAR, TYROBP, PYHIN1, EIF3E, CLDND1, PDE7A, PIK3R1, ABHD17A, LGALS9, SLC4A10, IL2RB, NFKBIA, FGFBP2, PSME2, C12orf75, NCR3, RPL14, SPRY2, RPL11, STAT1, PSMB10, MTHFD2, DTHD1, CDKN2D, RBPJ, JAML, LSR, TLE5, SYTL2, ENC1, RPS6, HLA-DPA1, PRR5L, KLF6, ANXA5, CEMIP2, IFNG, TGFBR3
